Paper: PMC5861862
Source: Rummagene, which extracts columns of genes from supplementary tables. Genes are given as human symbols even where the study used another organism, and not in the table's order.

Column: glw074_suppl_20160228_jgbs_2015_218r1_supplemantary_tables.xlsx-Table_S1-Unnamed_3
Caption: Click here for additional data file
Genes (93): ABCC2 ABHD14A ACCS APOE ARSB BCAS1 BNC1 C11orf16 CACNA1A CCDC148 CCDC78 CDK18 CDSN CERKL CLEC3B COBLL1 COL5A2 DNAH14 DNAH8 ELN EXOSC7 FAM120B FAM135A FANCG FBXO39 FBXW8 FHL5 FMO4 FUT7 GABRR3 GBX1 GPR158 GRB14 HGFAC HLA-DQB1 HSF5 ITGA2 KLC1 LAMA1 LINGO4 LLGL1 LNX1 LTA MICA MROH8 MROH9 NAA16 NCOR2 NFATC2 NID1 NPNT OLIG3 OR8D4 OR9Q1 OTOGL PARP3 PCDH15 PCNX4 PCSK7 PDE6B PLIN4 POGLUT2 POP1 PRKAR2A PTBP3 PTX4 R3HCC1L RRP1 SCAPER SEMA4G SGIP1 SIAE SLC12A1 SLC38A4 SLC38A7 SNX25 SPATA6L SPPL2C STK17A TACC3 TCF20 TGM4 TMEM8B TOR1AIP1 TRAPPC8 TTC14 USP16 USP30 UVSSA WDR35 WNT8B ZNF239 ZNF76

Column: glw074_suppl_20160228_jgbs_2015_218r1_supplemantary_tables.xlsx-Table_S2-Unnamed_3
Caption: Click here for additional data file
Genes (92): ABCC2 ABHD14A ACCS APOA5 APOE ARSB BCAS1 BNC1 C11orf16 CACNA1A CCDC148 CDK18 CDSN CERKL CHST12 CLEC3B COBLL1 DENND2B DNAH14 DNAH8 EXOSC7 FAM120B FAM135A FBXO39 FBXW8 FMO4 FUT7 GABRR3 GBX1 GPR158 GRB14 HGFAC HSF5 ITGA2 KLC1 LINGO4 LNX1 LPL MROH8 MROH9 MRPL24 MYO7A NAA16 NCOR2 NFATC2 NID1 NPNT NTMT2 OR6C70 OR8D4 OR9Q1 PARP3 PCDH15 PCNX4 PCSK7 PDE6B PNKP POP1 PRKAR2A PTBP3 PTX4 R3HCC1L RARS1 RRP1 SCAPER SEC23IP SEC31B SEMA4G SEPTIN4 SGIP1 SHOC1 SIAE SLC12A1 SLC38A4 SLC38A7 SNX25 SPATA6L SPPL2C STK17A TACC3 TCF20 TEP1 TGM4 TMEM8B TRAPPC8 TTC14 USP16 USP30 UVSSA WDR35 WNT8B ZNF76

Column: glw074_suppl_20160228_jgbs_2015_218r1_supplemantary_tables.xlsx-Table_S3-Unnamed_3
Caption: Click here for additional data file
Genes (86): ADAMTS14 AP5B1 ATG2B AVPR1A BCAS1 BRDT BTBD16 C5orf52 CAND2 CCDC78 CCSER1 CFAP410 CFAP53 CFI CHD1L CLDN19 CLDN8 CLEC3B COL6A5 CYB5D1 DEMA1 DMGDH DNAH2 DPCD EIF2AK3 EME1 ERCC6L2 F7 FCER1A FTSJ3 GEN1 GNB1L GNL3 HLA-DQB1 HLX HRC IGSF22 ITIH1 KIAA1586 KNG1 LAMA3 LRTM3 METTL22 MICAL2 MISO1 MMP10 MTHFSD MUCL3 NARS2 NEK4 NOL10 NOP2 OLFML2B OR51B5 OR51Q1 ORM2 P2RX7 PARVB PIGR POGLUT2 PTRH1 R3HDM4 ROS1 SCN9A SERINC4 SETBP1 SLC25A39 SPCS1 SPOCD1 STAB1 STARD9 TADA2A TEKT1 TGM4 TMEM123 TNRC18 TRAPPC8 UMODL1 UQCRHL VARS2 XYLT2 ZNF229 ZNF239 ZNF317 ZNF45 ZNF592

Column: glw074_suppl_20160228_jgbs_2015_218r1_supplemantary_tables.xlsx-Table_S4-Unnamed_1
Caption: Click here for additional data file
Genes (100): ABCC2 ABCC8 ACCS ADGRB2 AGXT2 ALDH3A1 ALPI ARAP1 ARHGAP25 ARHGEF17 ARRB1 ATP9B BPIFA2 CACNA1A CBX2 CFAP221 CMYA5 COBLL1 COG5 COL11A2 CPZ CYP2C9 DDX60 DIAPH1 DRC5 EGFL8 ELSPBP1 EPG5 ERCC5 ERLEC1 FGFR1 FSIP2 FUT7 GARIN5B GPR107 GPR158 GRID2 GRK4 HADH HELZ HGFAC INTU KATNIP KDM4C KIF11 KIF9 KLK3 LAMA4 LNX1 LRIF1 MROH5 MROH8 MYO9A NCAPD3 NFE2L3 NSD1 OASL OR4K1 OR5AC2 OR8D4 OR9I1 PDE6B PHRF1 PKLR PLIN4 PPP1R9B PRKAR2A PRRC1 PRRT3 PTBP3 PTX4 R3HCC1L RB1CC1 RET REXO1 RNF213 RPUSD3 RRP1 RTKN2 SCNN1D SEC24B SEMA4G SIAE SLC11A1 SLC12A1 SLC25A34 SLC38A7 SLC7A9 SMC1B SNX25 SSUH2 TACR3 TCF20 TLR3 TRPM5 UBAC1 UVSSA ZBP1 ZNF236 ZNF518B
